Paper: PMC12208832
Source: Rummagene, which extracts columns of genes from supplementary tables. Genes are given as human symbols even where the study used another organism, and not in the table's order.

Column: fphys-16-1583958.nxml-TABLE_1-Gene
Genes (6): UCN3 CRH NPY CCK TRH POMC

Column: fphys-16-1583958.nxml-TABLE_3-Name
Genes (17): TBC1D20 PKD1 ADCY9 DOCK3 PSMA2 GNAI1 MT-ATP8 AREL1 RNF7 PUDP EIF4A2 HNRNPH1 MT-ND2 XPO6 STK25 CAPZB SCG5

Column: fphys-16-1583958.nxml-TABLE_4-Gene_name
Genes (25): MT-ND6 MT-ND5 XPO6 NDUFB5 ATP6V1H NDUFAF4 NDUFB9 XPO7 MT-ND1 ATP6V1D MT-ND4 MT-CO1 BLOC1S1 MT-ND2 MT-ND3 NDUFS6 ATP6V1G1 NDUFS7 NDUFS5 ATP6V1C1 DNAJC15 NDUFA9 NUP214 PKD1 HSPA9

Column: fphys-16-1583958.nxml-TABLE_5-Name
Genes (9): BEND3 C1QTNF8 MGP TIMP2 CHAD ONECUT3 TENT5A SERPINF1 MFAP5

Column: fphys-16-1583958.nxml-TABLE_7-Name
Genes (7): ZFAND6 MCL1 UBAP2L GFI1B YIPF5 HIGD2A CSNK1A1

Column: fphys-16-1583958.nxml-TABLE_8-Name
Genes (36): WDR18 MT-ND4 MARCKS LSM12 FAM133B MTDH TMEM132A HIGD2A NDUFAF1 WDR54 SNTB2 MT-ND5 MT-CYB RASL10B TAB3 MT-ATP8 PEX6 MT-CO2 PSMD3 DPY19L1 GALE INTS11 NTMT1 CNOT4 GEMIN4 CERK MT-ND2 MT-ND3 MTCL2 KLHDC8A G3BP1 PLEKHH3 MT-ATP6 YKT6 MOGS CYB561D2
